Paper: PMC12001196
Source: Rummagene, which extracts columns of genes from supplementary tables. Genes are given as human symbols even where the study used another organism, and not in the table's order.

Column: 99897.nxml-Table_1-Gene_name
Genes (11): ACTR6, ARPC2, ATF7IP, CSTF3, DHTKD1, KLHDC10, LRBA, PDK1, PRUNE1, STK39, TNIK
